Paper: PMC11394172
Source: Rummagene, which extracts columns of genes from supplementary tables. Genes are given as human symbols even where the study used another organism, and not in the table's order.

Column: animals-14-02590.nxml-Table_1-Gene1
Genes (14): ACACA, DGAT1, ELOVL6, FABP3, FASN, GPAM, GPAT4, LIPE, LPIN1, MRPL39, PNPLA2, PPARG, SREBF1, UXT
